Gene lists read by software from the paper's tables and supplementary files (Rummagene). Names were converted to human gene symbols, whatever the organism studied; row order is not kept.

Genes (952): RAB10 BCCIP MRPS25 NCBP1 RPP30 TLE3 KARS1 DKC1 MSH6 CHAF1B CCNA2 GEMIN4 RBPJ EXOC5 RB1 RPL7 BRCC3 EIF2B2 ACTR1A PDS5A POLR3D MRPL44 CIT MARK2 CLU CHMP7 RBBP5 CDK5 EIF4A3 ASH2L HSPA5 E2F4 ZRANB2 STK26 SF3A3 FAM50A BUB1 PPIL3 RPL4 AGO2 SMC1A POLR1C SF3B4 POLE WASF2 DHX9 CCNYL1 ORC2 JAK1 HSP90AA1 PPP2R5D ACTR10 SAFB2 RFC2 PSMD13 EIF3A PDIA3 CXXC1 ARPC1B DLD PRKAR1A INTS7 COPE COPB1 RPS19 ACSL3 EIF4A2 SMARCC1 DDX1 INTS8 RPL3 DDX6 COPS2 RBM8A MTA1 MCM3 SRC PAAF1 PAK2 PLCG1 PRKAR2A XPO1 PHAX VPS33B HMGB1 RBM10 STT3A IK RPL37A NUP107 TP53BP1 YWHAB AP3B1 RPL18A SMC4 ACTN1 TRIM28 CAPZB PDHX RPS27A VPS29 LAMA5 MNAT1 ERCC3 RPS20 TBC1D24 RPL17 SMAD4 LSM8 G3BP1 CCT7 XRCC6 ILF3 PRPF3 ARID1A PCNA MRPL15 NUP205 BUB3 NFKB2 API5 MCM6 BACH1 HNRNPA1 AURKA YWHAQ VCP SEPTIN8 RPL13 CSNK2A1 RPL10A MFAP1 NDUFA9 ADRM1 PSMA1 PPIG HSPA9 MCM5 HSP90B1 PRKAG1 TESC PTK2 INTS6 COG2 SUMO1 EIF4G1 PPP2R2A MAPK1 RPL36 NFKB1 IKBKG AP2A1 DDB1 CTDP1 GPS1 AP1S1 LRRC57 PSMD7 ACSL4 SNRPD2 GPATCH1 RPL35A ATP5F1D RPL5 TARDBP MAGED1 PSMB1 PARP1 HNRNPD RELA RPS11 MAP2K1 EIF4A1 SSB NCKAP1 TOP2A RPLP0 SF3B2 PSMD6 DDX21 RBM39 DHX16 CRNKL1 CHEK2 NCAPD2 SNRNP40 ATAD3A ATP5PO EXOC3 PIN1 MTA2 ATP5PB RPRD1B REL IPO4 HTATSF1 TUBG1 MRE11 ETF1 SEC31A INTS13 LLGL1 POLB FBL PSMC5 RO60 ARPC5 GTF2E1 PDHB TIMM17B CAPZA1 VPS26A AP1G1 INTS3 POLR3B SNRPA1 MED17 RPS3 TERF2IP IL6ST MRPL13 NUP210 AP3D1 WDR12 KIF4A PRP4K CSTF3 VPS18 PRKDC CLTC LAMC1 GTF3C4 TLE1 GNAI3 NUP35 EEF1G SLC27A4 BAZ1A RPS21 SRRM2 HNRNPM CUL5 ARHGAP17 EXOC4 NUP133 PAF1 DLST SH3KBP1 LMO7 RABEPK CNOT12 TPR PSMB5 MRPS9 HSPA8 RPLP2 SMC2 COG4 PABPC1 RFC4 ROCK1 CUL2 COPS5 POLR2G PRPF40A MAGT1 ATP5F1C PSMC2 XAB2 SNRPD3 MLLT1 MED4 OGDH TIMM44 RAB8B MKLN1 MED20 POLA1 RPS6 RSL1D1 MECP2 PSMA2 DARS1 SEL1L MCMBP NAA50 HNRNPUL1 C1QBP NUP50 SIN3A HDAC2 RBL1 EIF2B1 UPF2 WDR26 URI1 NUP37 GTF2B LSM6 RANBP10 UPF3B MRPL1 RCOR1 PTBP1 POLD2 PRPF6 ARF4 CALM1 VTI1A TIMM21 MRPL3 RPS10 PSMA6 PRPF31 CDC16 RAD50 STAM CTNNB1 VTI1B LSM7 TAF7 UQCRC1 RPSA PPME1 CTR9 CD2AP SUGT1 TRAPPC8 BANF1 STX6 PSMD12 SF3A2 PSMD8 ATP6V0A1 HNRNPK MAEA SP1 CCT8 PI4KA COX5B GTF3C3 KMT2D SNRPB2 DDX23 EIF6 DNMT1 RPS7 ATP6V1A ATP6V0A2 POLR1A COPA PSIP1 SKP1 EIF4G2 MYH9 WBP11 COPS3 NDUFS3 HNRNPU SMARCA2 TMED10 EIF3B LARS1 CTNNBL1 CUL4A HCFC1 NUP93 WDR5 UBQLN2 RPL21 TIMM50 RECQL5 EIF3I LUC7L PXN VPS16 CCT3 PPP1CA SPTAN1 BCAR1 NUCLEOLIN NSL1 DAZAP1 EIF2B5 SNRPD1 RFC3 RPL14 PSMB2 RAD21 EXOSC9 CPSF6 CDC5L PSMD10 ORC3 ITGA6 RPRD2 VAMP8 SUPT6H PPP3CA DDX17 HGS SART3 RPA1 TCEA1 ALYREF SMC3 HDGFL2 AP2M1 TBL1XR1 XRCC1 SMC5 NUP188 EP300 GTF2F1 SMARCA4 NASP MRPL2 YWHAG INTS12 DRAP1 CDC34 RREB1 NBN PSMB6 NCOA3 XRN1 CDC20 CCT2 NAA15 TUBA1C SMARCE1 MRPL41 HSPB1 PDCD4 DNAAF10 ANAPC7 ERGIC3 BTAF1 POLR2H ZNF830 RECQL LIN54 SNRNP70 HNRNPAB COPG2 OGT STAG1 ACTN4 ARPC4 HEXIM2 NCOR2 ATP6V1H CNOT1 HNRNPA2B1 ATRX PALS1 HNRNPL PSMC6 EPRS1 BTF3L4 CHD4 AQR CCAR1 PSMD1 RPL35 STAM2 COG7 RALY STRAP MRPL22 ELP3 SMG1 SYVN1 CCT6A CYFIP1 EEF1D PSMD3 PSMA7 INTS4 SF3B6 GRPEL1 DDX20 TRAPPC4 EXOSC10 CPSF2 GEMIN5 NDUFAF1 POLD3 GTF3C2 NUP160 RPL26 CUL1 ATP6V1C1 HMGB2 CUL4B POLR3C RABGAP1 BSG HNRNPH1 RPS24 CWC27 BNIP1 RPL19 TMED1 DDOST RPL36A NOLC1 PRKAA1 RPS5 SAR1B DDX41 HNRNPF EXOSC7 MED1 CCDC12 DAP3 RING1 CDC27 SNX2 SMC6 GRB2 PPP6C CPSF7 RPS16 GNB2 ACTR3 RUVBL2 PIK3R1 ERCC2 SUPT5H PPP2R1A EDC4 ARFGAP2 ELP4 PSMD11 MCM7 SEC23B RPL27 DDX39A TMED4 LARP1 AIMP1 NAA10 POLR1E GSPT1 PTPN11 RPL29 TJP1 SEC24B STK24 TMED2 HSP90AB1 RPN1 TBK1 TUBB4B EXOC8 ATP6V1E1 MCM4 EFTUD2 KIF11 COPS7A ORC5 STT3B CBX5 SRP54 PRMT1 RPS15A RAE1 VCL EXOSC5 LSM2 TUBA4A CSTF1 TCP1 EIF3J HNRNPC MRPL10 PQBP1 GEMIN6 THRAP3 WDR82 ABI1 HDAC1 NUP214 SRP68 HAT1 SEC16A COG5 ARFGAP3 TUBB COPB2 PBRM1 CASC3 SETD1A M6PR SF3A1 MRPS5 COG1 POLD1 GTF3C5 PPP4C EXOC7 YY1 ANAPC4 DDX5 ILF2 SRP72 NUP54 PRKAR1B MLH1 PNN YWHAH PDXK PSMC3 SRRM1 THOC2 COG8 POLR2B NXF1 EIF2B4 SETDB1 UQCRB ELOB CNOT3 UCHL5 SNAP23 NACA NUP153 CBX3 CHMP6 BRMS1L RPL6 NUP85 ARF5 PSMA3 POP1 PRPF4 ATP5MG PSMC1 TRAF2 RAB8A STX18 NCSTN GTF3C1 BAZ1B NUMB OSGEP ACTL6A EXOSC6 SF3B1 MED24 DDX39B SMARCA1 EP400 LAMB1 CDK2 AP1B1 PSMA5 ATP6V0D1 DEK INTS1 POLR3A MRPL38 CSNK2B SEC13 PSMD5 PRMT5 SEC23A PPP1R10 CDC42 FLNA CBX1 PSMB7 USP7 ERH POLR2A WAPL MAP2K2 GLG1 RPL32 SSRP1 HDGF RBBP4 NUDT21 MED16 ANAPC2 PLRG1 RUVBL1 CDK7 CBL SLC27A2 KIN RPL27A AP3S1 COPG1 MRPL45 EHMT2 MRPS35 SEC24A MOB2 SDE2 SPCS2 RPL34 IARS1 EIF2S2 POLR3E SAFB SF3B3 GTF2I DLAT PFN1 UQCRC2 SMARCB1 SEH1L TRRAP EXOSC4 HLTF HNRNPA0 TCERG1 DPF2 MRPS15 TFAM JUP GAPDH RPS9 IQGAP1 EIF2S1 RPS23 VPS26B ATM RPL22 CCNT2 CNOT10 MOV10 COPS4 NCAPG RPS8 RPS4X TRIM33 PDHA1 RPS15 MSI2 PPIL2 FUS ATP5PD CPSF1 SUPT16H TAB1 CAB39 MRPL43 RPL7A EIF2B3 PRKCSH RFC5 PPP6R2 NCOR1 RANBP9 ARMC8 UBE3A CAPRIN1 RPS2 HNRNPA3 CSNK2A2 TOP1 EEF1B2 ATP5F1A AP1M1 PRPF8 RPRD1A ATP6V1D WDFY1 TAF6 POLR1B MYO1E COX4I1 NAA16 UQCRFS1 CCT5 STAG2 COG3 CKB DIDO1 ERBIN VPS72 TMED9 DHX15 SEC11A CCNB1 ST13 TIMM23 SLTM AP2B1 HSPA13 RFC1 PPP1CB MRPS2 YWHAE ITSN2 SEC24C ATP6V1B2 DDX3X NOSIP BUB1B NUP155 BTF3 ACTR2 LLGL2 EIF5 TERF2 YWHAZ VPS35 CDC37 RPL8 TUBB6 TRA2B RPL13A COPZ1 RPS14 ACTR1B ARCN1 RPL12 EWSR1 RYBP PAXIP1 ELOA THOC3 SMARCC2 LIG1 POLR2C MCM2 SNU13 PSMB3 RPS12 BIRC2 ZMAT2 GAA KPNA2 RPL31 CSTF2 KPNB1 RPS13 ELP1 DMAP1 ZMYM3 CLUH U2AF2 CWC22 CNN3 RPL23A RPL30 EDC3 RARS1 MRPL32 SEPTIN7 PSMD4 CDK9 PPP2CA RBM5 RPN2 SNX6 HSPA4 PSMD14 PRPF19 ANKRD28 AP2A2 MYBBP1A GNB1 SMARCA5 SNX1 SMARCAL1 ARPC2 MSH2 GNL3 HEATR1 TP53RK EIF3G PPWD1 HEXIM1 NPM1 RAB13 SF1 EIF4G3 COPS6 UBE2R2 TLN1 NDC1 ATP5F1B ANAPC1 TGFBI RAN BOP1 ERLEC1 KDM1A CDC73 PPIH PHF5A ELOC RPL24 GATAD2A CALR EXOSC1 THOC6 SEPTIN11 RPL18 MAPK3 TBC1D4 AUH PSMC4 ECSIT RPL10 HNRNPR CUL3 NCAPH AIMP2 ZNF217 PDS5B CCT4 XRCC5 SNRNP200 RPS3A ACIN1 PSMB4 NUP88 RANBP2 CHAF1A RPS18 EXOC2 STK38 RAD51 SMU1 EXOSC8 DCTN2 UPF1 GANAB COG6 RBBP7 MYL6 PSMA4 AP1G2 CPSF3 FKBP5 EIF3L STX4 HDAC6 SFPQ DNAJA2 DICER1 DNAJA1 PSMD2 SEPTIN9 LIG3 XRN2
Column: MSB-14-e8242-s007.xlsx-Results_Hsapiens-Protein_ID
Caption: protein complexes melted coherently for both human and E. coli protein complexes (Fig 3A; **Dataset EV6**)  Dataset EV6  Click here for additional data file

Paper: PMC6056769
